Paper: PMC11666053
Gene lists read by software from the paper's tables and supplementary files (Rummagene). Names were converted to human gene symbols, whatever the organism studied; row order is not kept.

Column: pone.0316128.s004.docx-0-Unnamed_0
Genes (39): ALKBH7, ANKRD13D, APOE, ATP5F1D, C1QTNF12, CALML5, CDK2, CORO1B, DAPK3, DTX2, DYNC2I2, GNAS, GPX4, GREM1, GTPBP2, ITGA2, KAZN, LSM7, MICOS13, MPST, MRPL12, MVD, NCALD, NDUFB7, NPIPB4, NUP210, OTUB1, PPP1CA, REX1BD, SGTA, STK11, TDRD3, TMEM217, TMEM250, TSPAN4, UBOX5, ZBTB20, ZNF141, ZNF302
